Paper: PMC7970325
Source: Rummagene, which extracts columns of genes from supplementary tables. Genes are given as human symbols even where the study used another organism, and not in the table's order.

Column: main.nxml--Gene_ID
Caption: addition, five differential genes out of 871 identified belonged to the DNA repair pathways (**Table 3**)  DNA repair genes linked with the radioiodine resistant thyroid cancer samplesCDC42GTF2H2CRFC5RBX1RPS27A
Genes (5): CDC42, GTF2H2C, RBX1, RFC5, RPS27A

Column: mmc5.xlsx-PC_vs_FC-node
Caption: Supplementary_file 5.xlsxNode and gene characteristics for reconstructed pathways
Genes (130): ADGRB1, AREG, ARFGEF2, ARHGAP24, ATM, ATR, ATRIP, BBC3, BID, BLM, BRCA1, BRCA2, BRIP1, CARD16, CARM1, CASP8, CD82, CDC25A, CDC25C, CDC42, CDK1, CDK2, CDKN1A, CDKN2A, CHEK1, CHEK2, CREB1, CSN3, DAPK3, DDX17, DDX5, DROSHA, DYRK2, EGFR, ESR1, FAAP100, FAAP24, FAN1, FANCA, FANCB, FANCC, FANCD2, FANCE, FANCF, FANCG, FANCI, FANCL, FANCM, FAS, FDXR, FEN1, FOXO3, GADD45A, GPS2, GTSE1, H2AX, HDAC1, HES1, HIPK2, HMGB1, IGFBP3, IRF9, JUN, KAT2B, KAT5, LIG1, LIG3, MAP2K4, MAPK8, MAPK9, MBD4, MDC1, MDM2, MDM4, MLH1, MPG, MRE11, MUTYH, MYT1, NBN, NEIL1, NEIL2, NEIL3, NFKBIA, NTHL1, PALB2, PCNA, PI4KA, PIDD1, PMS2, POLB, POLD1, POLE, POLL, PPM1D, PRH2, PRKDC, PTEN, RAD50, RAD51, RAD51C, RAD9A, RASGRF1, RMI1, RMI2, RPRM, SERPINB5, SERPINE1, SESN1, SFN, SHISA5, SIAH1, SIRT1, SMUG1, SP1, STEAP3, TDG, TELO2, TLK1, TNFRSF10B, TP63, TRAF2, UBE2T, UNG, USP1, WDR48, WEE1, XRCC1, YWHAH, ZMAT3

Column: mmc5.xlsx-PC_vs_FC-component
Caption: Supplementary_file 5.xlsxNode and gene characteristics for reconstructed pathways
Genes (232): ABL1, ADGRB1, AP3B2, APEX1, APEX2, AREG, ARFGEF2, ATF2, ATF4, ATM, ATR, ATRIP, BAX, BBC3, BCKDHB, BID, BLM, BRCA1, BRCA2, BRIP1, CARD16, CARM1, CASP3, CASP8, CASP9, CCNB1, CCNB2, CCNB3, CCND1, CCND2, CCND3, CCNE1, CCNE2, CCNG1, CD82, CDC25A, CDC25C, CDC42, CDK1, CDK2, CDK4, CDK6, CDKN1A, CDKN2A, CDKN2D, CENPS, CENPX, CHEK1, CHEK2, CREB1, CREB3, CREB3L4, CREBBP, CSNK1A1, CYCS, DAPK3, DDR1, DDX17, DDX5, DROSHA, DYRK2, E2F1, E2F2, E2F3, E2F4, E2F5, EGFR, EP300, ESR1, FAAP100, FAAP24, FAN1, FANCA, FANCB, FANCC, FANCD2, FANCE, FANCF, FANCG, FANCI, FANCL, FANCM, FAS, FASLG, FDXR, FEN1, FOXO3, GADD45A, GADD45B, GADD45G, GPS2, GTSE1, H2AX, HDAC1, HDAC2, HDAC3, HES1, HIPK2, HMGB1, IGF1, IGF2, IGFBP3, IRF9, JUN, KAT2B, KAT5, KAT8, LIG1, LIG3, MAP2K4, MAP2K7, MAP3K1, MAP3K10, MAP3K11, MAP3K12, MAP3K13, MAP3K14, MAP3K2, MAP3K3, MAP3K4, MAP3K5, MAP3K6, MAP3K7, MAP3K8, MAP3K9, MAPK10, MAPK11, MAPK12, MAPK13, MAPK14, MAPK8, MAPK9, MBD4, MDC1, MDM2, MDM4, MLH1, MPG, MRE11, MUTYH, MYT1, NBN, NEIL1, NEIL2, NEIL3, NFKBIA, NTHL1, OGG1, PALB2, PARP1, PARP2, PARP3, PARP4, PCNA, PERP, PI4KA, PIDD1, PMAIP1, PMS2, POLB, POLD1, POLD2, POLD3, POLD4, POLE, POLE2, POLE3, POLE4, POLL, PPM1D, PPP1R13B, PRH2, PRKDC, PTEN, RAC1, RAC2, RAC3, RAD50, RAD51, RAD51C, RAD9A, RASGRF1, RB1, RMI1, RMI2, RPA1, RPA2, RPA3, RPA4, RPRM, SERPINB5, SERPINE1, SESN1, SFN, SHISA5, SIAH1, SIRT1, SIVA1, SMC1A, SMC2, SMC3, SMUG1, SP1, STEAP3, TDG, TELO2, THBS1, TLK1, TNFRSF10B, TOP3A, TOP3B, TP53, TP53AIP1, TP53BP1, TP63, TP73, TRAF2, TRAF3, TRAF4, TRAF6, TSC2, UBB, UBC, UBD, UBE2T, UNG, USP1, WDR48, WEE1, XRCC1, YWHAH, ZMAT3

Column: mmc5.xlsx-PC_vs_FC-node_star
Caption: Supplementary_file 5.xlsxNode and gene characteristics for reconstructed pathways
Genes (92): ATM, ATRIP, BBC3, BID, BLM, BRCA1, BRCA2, BRIP1, CARD16, CASP8, CDC25A, CDC25C, CDC42, CDK1, CDK2, CDKN1A, CDKN2A, CHEK1, CHEK2, CREB1, CSN3, DAPK3, DDX17, DDX5, DROSHA, DYRK2, ESR1, FAAP24, FANCA, FANCB, FANCC, FANCD2, FANCE, FANCF, FANCG, FANCI, FANCL, FANCM, FAS, FDXR, FEN1, FOXO3, GADD45A, GTSE1, HES1, HMGB1, IGFBP3, KAT2B, LIG1, LIG3, MBD4, MDM4, MLH1, MPG, MRE11, MYT1, NBN, NEIL2, NEIL3, NTHL1, PALB2, PCNA, PIDD1, PMS2, POLB, POLE, PPM1D, PRH2, PRKDC, PTEN, RAD50, RAD51, RAD51C, RMI1, RMI2, RPRM, SERPINB5, SERPINE1, SIAH1, SIRT1, SMUG1, SP1, STEAP3, TDG, TLK1, TNFRSF10B, TP63, UBE2T, WDR48, WEE1, YWHAH, ZMAT3

Column: mmc5.xlsx-PC_and_FC_vs_FA-node
Caption: Supplementary_file 5.xlsxNode and gene characteristics for reconstructed pathways
Genes (120): ABL1, ABRAXAS1, ADGRB1, AREG, ARFGEF2, ARHGAP24, ATF1, ATM, ATR, BACH1, BARD1, BBC3, BID, BLM, BRCA1, BRCA2, BRIP1, CARD16, CARM1, CASP8, CD82, CDC25A, CDC25C, CDC42, CDK1, CDK2, CDKN1A, CDKN2A, CHEK1, CHEK2, COP1, CSN3, DAPK3, DCLRE1C, DDB2, DDX17, DDX5, DROSHA, DYRK2, EGFR, ESR1, FANCA, FANCB, FANCC, FANCD2, FANCE, FANCF, FANCG, FANCI, FANCL, FANCM, FAS, FDXR, FOXO3, GADD45A, GPS2, GTSE1, H2AX, HDAC1, HIPK2, IGFBP3, IRF9, JUN, KAT2B, KAT5, MAP2K4, MAPK8, MAPK9, MDC1, MDM2, MDM4, MLH1, MRE11, MSH2, MSH6, MYT1, NBN, NFKBIA, NTHL1, PALB2, PCNA, PI4KA, PIDD1, POLB, POLR2A, POU2F1, PPM1D, PRH2, PRKDC, PTEN, RAD17, RAD50, RAD9A, RASGRF1, RBBP8, RPRM, SERPINB5, SERPINE1, SESN1, SFN, SHISA5, SIAH1, SIRT1, SP1, STAT1, STEAP3, TERF2, TLK1, TNFRSF10B, TP53BP1, TP63, TRAF2, TRIM28, WEE1, XPC, XRCC4, YWHAB, YWHAH, ZMAT3, ZNF350

Column: mmc5.xlsx-PC_and_FC_vs_FA-component
Caption: Supplementary_file 5.xlsxNode and gene characteristics for reconstructed pathways
Genes (228): ABL1, ABRAXAS1, ADGRB1, AP3B2, AREG, ARFGEF2, ATF1, ATF2, ATF4, ATM, ATR, BACH1, BARD1, BAX, BBC3, BCKDHB, BID, BLM, BRCA1, BRCA2, BRIP1, CARD16, CARM1, CASP3, CASP8, CASP9, CCNB1, CCNB2, CCNB3, CCND1, CCND2, CCND3, CCNE1, CCNE2, CCNG1, CD82, CDC25A, CDC25C, CDC42, CDK1, CDK2, CDK4, CDK6, CDKN1A, CDKN2A, CDKN2D, CHEK1, CHEK2, COP1, CREB1, CREB3, CREB3L4, CREBBP, CSNK1A1, CTBP1, CYCS, DAPK3, DCLRE1C, DDB2, DDR1, DDX17, DDX5, DROSHA, DYRK2, E2F1, E2F2, E2F3, E2F4, E2F5, EGFR, EP300, ESR1, FANCA, FANCB, FANCC, FANCD2, FANCE, FANCF, FANCG, FANCI, FANCL, FANCM, FAS, FASLG, FDXR, FOXO3, GADD45A, GADD45B, GADD45G, GPS2, GTSE1, H2AX, HDAC1, HDAC10, HDAC11, HDAC2, HDAC3, HDAC4, HDAC5, HDAC6, HDAC7, HDAC8, HDAC9, HELLS, HIPK2, HLTF, IGF1, IGF2, IGFBP3, IRF9, JUN, KAT2B, KAT5, KAT8, MAP2K4, MAP2K7, MAP3K1, MAP3K10, MAP3K11, MAP3K12, MAP3K13, MAP3K14, MAP3K2, MAP3K3, MAP3K4, MAP3K5, MAP3K6, MAP3K7, MAP3K8, MAP3K9, MAPK10, MAPK11, MAPK12, MAPK13, MAPK14, MAPK8, MAPK9, MDC1, MDM2, MDM4, MLH1, MRE11, MSH2, MSH3, MSH6, MYC, MYT1, NBN, NFKBIA, NTHL1, PALB2, PCNA, PERP, PI4KA, PIDD1, PMAIP1, POLB, POLR2A, POU2F1, PPM1D, PPP1R13B, PRH2, PRKDC, PTEN, RAC1, RAC2, RAC3, RAD17, RAD50, RAD51, RAD9A, RASGRF1, RB1, RBBP8, RNF8, RPRM, SERPINB5, SERPINE1, SESN1, SFN, SHISA5, SIAH1, SIRT1, SIVA1, SMARCA1, SMARCA2, SMARCA4, SMARCA5, SMARCAD1, SMARCB1, SMARCC1, SMARCC2, SMARCD1, SMARCD2, SMARCD3, SMARCE1, SMC1A, SMC2, SMC3, SP1, STAT1, STEAP3, TERF2, THBS1, TLK1, TNFRSF10B, TOP3A, TP53, TP53AIP1, TP53BP1, TP63, TP73, TRAF2, TRAF3, TRAF4, TRAF6, TRIM28, TSC2, UBB, UBC, UBD, WEE1, XPC, XRCC4, YWHAB, YWHAH, ZMAT3, ZNF350

Column: mmc5.xlsx-PC_and_FC_vs_FA-node_star
Caption: Supplementary_file 5.xlsxNode and gene characteristics for reconstructed pathways
Genes (89): ABL1, ABRAXAS1, ATF1, ATM, BACH1, BARD1, BBC3, BID, BLM, BRCA1, BRCA2, BRIP1, CARD16, CASP8, CDC25A, CDC25C, CDC42, CDK1, CDK2, CDKN1A, CDKN2A, CHEK1, CHEK2, COP1, CSN3, DAPK3, DCLRE1C, DDB2, DDX17, DDX5, DROSHA, DYRK2, ESR1, FANCA, FANCB, FANCC, FANCD2, FANCE, FANCF, FANCG, FANCI, FANCL, FANCM, FAS, FDXR, FOXO3, GADD45A, GTSE1, IGFBP3, KAT2B, MDM4, MLH1, MRE11, MSH2, MSH6, MYT1, NBN, NTHL1, PALB2, PCNA, PIDD1, POLB, POU2F1, PPM1D, PRH2, PRKDC, PTEN, RAD50, RBBP8, RPRM, SERPINB5, SERPINE1, SIAH1, SIRT1, SP1, STAT1, STEAP3, TLK1, TNFRSF10B, TP53BP1, TP63, TRIM28, WEE1, XPC, XRCC4, YWHAB, YWHAH, ZMAT3, ZNF350

Column: mmc5.xlsx-PC_vs_FA-node
Caption: Supplementary_file 5.xlsxNode and gene characteristics for reconstructed pathways
Genes (162): ABL1, ABRAXAS1, ADGRB1, AREG, ARFGEF2, ARHGAP24, ATF1, ATM, ATR, BACH1, BARD1, BBC3, BID, BLM, BRCA1, BRCA2, BRIP1, CARD16, CARM1, CASP8, CCNH, CD82, CDC25A, CDC25C, CDC42, CDK1, CDK2, CDKN1A, CDKN2A, CETN2, CHEK1, CHEK2, COP1, COPS2, CREB1, CSN3, CUL4A, DAPK3, DCLRE1C, DDB1, DDB2, DDX17, DDX5, DROSHA, DYRK2, EGFR, EME1, ERCC1, ERCC2, ERCC4, ERCC5, ERCC6, ERCC8, ESR1, EXO1, FANCA, FANCB, FANCC, FANCD2, FANCE, FANCF, FANCG, FANCI, FANCL, FANCM, FAS, FDXR, FEN1, FOXO3, GADD45A, GPS2, GTSE1, H2AX, HDAC1, HIPK2, HMGB1, IGFBP3, IRF9, JUN, KAT2B, KAT5, LIG1, LIG3, MAP2K4, MAPK8, MAPK9, MBD4, MDC1, MDM2, MDM4, MLH1, MPG, MRE11, MSH2, MSH6, MUS81, MUTYH, MYT1, NBN, NEIL1, NEIL2, NEIL3, NFKBIA, NTHL1, PALB2, PCNA, PI4KA, PIDD1, POLB, POLD1, POLE, POLL, POLR2A, POU2F1, PPM1D, PRH2, PRKDC, PTEN, RAD17, RAD50, RAD51, RAD51B, RAD51C, RAD51D, RAD52, RAD9A, RASGRF1, RBBP8, RPRM, SERPINB5, SERPINE1, SESN1, SFN, SHISA5, SIAH1, SIRT1, SMUG1, SP1, SSBP1, STAT1, STEAP3, TDG, TERF2, TLK1, TNFRSF10B, TP53BP1, TP63, TRAF2, TRIM28, UNG, WEE1, XAB2, XPA, XPC, XRCC1, XRCC2, XRCC3, XRCC4, YWHAB, YWHAH, ZMAT3, ZNF350

Column: mmc5.xlsx-PC_vs_FA-component
Caption: Supplementary_file 5.xlsxNode and gene characteristics for reconstructed pathways
Genes (292): ABL1, ABRAXAS1, ADGRB1, AP3B2, APEX1, APEX2, AREG, ARFGEF2, ATF1, ATF2, ATF4, ATM, ATR, BACH1, BARD1, BAX, BBC3, BCKDHB, BID, BLM, BRCA1, BRCA2, BRIP1, CARD16, CARM1, CASP3, CASP8, CASP9, CCNB1, CCNB2, CCNB3, CCND1, CCND2, CCND3, CCNE1, CCNE2, CCNG1, CCNH, CD82, CDC25A, CDC25C, CDC42, CDK1, CDK2, CDK4, CDK6, CDKN1A, CDKN2A, CDKN2D, CETN2, CHEK1, CHEK2, COP1, COPS2, CREB1, CREB3, CREB3L4, CREBBP, CSNK1A1, CTBP1, CUL4A, CYCS, DAPK3, DCLRE1C, DDB1, DDB2, DDR1, DDX17, DDX5, DROSHA, DYRK2, E2F1, E2F2, E2F3, E2F4, E2F5, EGFR, EME1, EP300, ERCC1, ERCC2, ERCC4, ERCC5, ERCC6, ERCC8, ESR1, EXO1, FANCA, FANCB, FANCC, FANCD2, FANCE, FANCF, FANCG, FANCI, FANCL, FANCM, FAS, FASLG, FDXR, FEN1, FOXO3, GADD45A, GADD45B, GADD45G, GPS2, GTSE1, H2AX, HDAC1, HDAC10, HDAC11, HDAC2, HDAC3, HDAC4, HDAC5, HDAC6, HDAC7, HDAC8, HDAC9, HELLS, HIPK2, HLTF, HMGB1, IGF1, IGF2, IGFBP3, IRF9, JUN, KAT2B, KAT5, KAT8, LIG1, LIG3, MAP2K4, MAP2K7, MAP3K1, MAP3K10, MAP3K11, MAP3K12, MAP3K13, MAP3K14, MAP3K2, MAP3K3, MAP3K4, MAP3K5, MAP3K6, MAP3K7, MAP3K8, MAP3K9, MAPK10, MAPK11, MAPK12, MAPK13, MAPK14, MAPK8, MAPK9, MBD4, MDC1, MDM2, MDM4, MLH1, MPG, MRE11, MSH2, MSH3, MSH6, MUS81, MUTYH, MYC, MYT1, NBN, NEIL1, NEIL2, NEIL3, NFKBIA, NTHL1, OGG1, PALB2, PARP1, PARP2, PARP3, PARP4, PCNA, PERP, PI4KA, PIDD1, PMAIP1, PMS2, POLB, POLD1, POLD2, POLD3, POLD4, POLE, POLE2, POLE3, POLE4, POLL, POLR2A, POU2F1, PPM1D, PPP1R13B, PRH2, PRKDC, PTEN, RAC1, RAC2, RAC3, RAD17, RAD23A, RAD23B, RAD50, RAD51, RAD51B, RAD51C, RAD51D, RAD52, RAD54B, RAD54L, RAD9A, RASGRF1, RB1, RBBP8, RNF8, RPA1, RPA2, RPA3, RPA4, RPRM, SEM1, SERPINB5, SERPINE1, SESN1, SFN, SHISA5, SIAH1, SIRT1, SIVA1, SMARCA1, SMARCA2, SMARCA4, SMARCA5, SMARCAD1, SMARCB1, SMARCC1, SMARCC2, SMARCD1, SMARCD2, SMARCD3, SMARCE1, SMC1A, SMC2, SMC3, SMUG1, SP1, SSBP1, STAT1, STEAP3, TDG, TERF2, THBS1, TLK1, TNFRSF10B, TOP3A, TOP3B, TP53, TP53AIP1, TP53BP1, TP63, TP73, TRAF2, TRAF3, TRAF4, TRAF6, TRIM28, TSC2, UBB, UBC, UBD, UNG, WEE1, XAB2, XPA, XPC, XRCC1, XRCC2, XRCC3, XRCC4, YWHAB, YWHAH, ZMAT3, ZNF350

Column: mmc5.xlsx-PC_vs_FA-node_star
Caption: Supplementary_file 5.xlsxNode and gene characteristics for reconstructed pathways
Genes (117): ABL1, ABRAXAS1, ATF1, ATM, BACH1, BARD1, BBC3, BID, BLM, BRCA1, BRCA2, BRIP1, CARD16, CASP8, CCNH, CDC25A, CDC25C, CDC42, CDK1, CDK2, CDKN1A, CDKN2A, CETN2, CHEK1, CHEK2, COP1, CREB1, CSN3, CUL4A, DAPK3, DCLRE1C, DDB1, DDB2, DDX17, DDX5, DROSHA, DYRK2, EME1, ERCC2, ERCC6, ESR1, EXO1, FANCA, FANCB, FANCC, FANCD2, FANCE, FANCF, FANCG, FANCI, FANCL, FANCM, FAS, FDXR, FEN1, FOXO3, GADD45A, GTSE1, HMGB1, IGFBP3, KAT2B, LIG1, LIG3, MBD4, MDM4, MLH1, MPG, MRE11, MSH2, MSH6, MYT1, NBN, NEIL2, NEIL3, NTHL1, PALB2, PCNA, PIDD1, POLB, POLE, POU2F1, PPM1D, PRH2, PRKDC, PTEN, RAD50, RAD51, RAD51B, RAD51C, RAD51D, RAD52, RBBP8, RPRM, SERPINB5, SERPINE1, SIAH1, SIRT1, SMUG1, SP1, SSBP1, STAT1, STEAP3, TDG, TLK1, TNFRSF10B, TP53BP1, TP63, TRIM28, WEE1, XPA, XPC, XRCC2, XRCC4, YWHAB, YWHAH, ZMAT3, ZNF350

Column: mmc5.xlsx-variation_statistics-Unnamed_0; mmc5.xlsx-cqv_comparison-Unnamed_0
Caption: Supplementary_file 5.xlsxNode and gene characteristics for reconstructed pathways
Genes (409): ABL1, ABRAXAS1, ADGRB1, AP3B2, APEX1, APEX2, APLF, APTX, AREG, ARFGEF2, ARPC3, ATF1, ATF2, ATF4, ATM, ATR, ATRIP, BACH1, BARD1, BAX, BBC3, BCKDHB, BID, BIVM-ERCC5, BLM, BRCA1, BRCA2, BRIP1, CARD16, CARM1, CASP3, CASP8, CASP9, CCNB1, CCNB2, CCNB3, CCND1, CCND2, CCND3, CCNE1, CCNE2, CCNG1, CCNH, CCNO, CD82, CDC25A, CDC25C, CDC42, CDK1, CDK2, CDK4, CDK6, CDK7, CDKN1A, CDKN2A, CDKN2D, CENPS, CENPX, CEP164, CETN2, CHEK1, CHEK2, CLSPN, COP1, COPS2, CREB1, CREB3, CREB3L4, CREBBP, CSNK1A1, CSNK2A1, CSNK2B, CTBP1, CUL4A, CUL4B, CYCS, DAPK3, DCLRE1A, DCLRE1C, DDB1, DDB2, DDR1, DDX17, DDX5, DNTT, DROSHA, DYRK2, E2F1, E2F2, E2F3, E2F4, E2F5, EGFR, EME1, EP300, ERCC1, ERCC2, ERCC3, ERCC4, ERCC5, ERCC6, ERCC8, ESR1, EXO1, FAAP100, FAAP24, FAN1, FANCA, FANCB, FANCC, FANCD2, FANCE, FANCF, FANCG, FANCI, FANCL, FANCM, FAS, FASLG, FDXR, FEN1, FOXO3, GADD45A, GADD45B, GADD45G, GPS2, GTF2H1, GTF2H2, GTF2H2C, GTF2H3, GTF2H4, GTF2H5, GTSE1, H2AX, HDAC1, HDAC10, HDAC11, HDAC2, HDAC3, HDAC4, HDAC5, HDAC6, HDAC7, HDAC8, HDAC9, HELLS, HES1, HIPK2, HLTF, HMGB1, HUS1, IGF1, IGF2, IGFBP3, IRF9, JUN, KAT2B, KAT5, KAT8, LIG1, LIG3, LIG4, MAP2K4, MAP2K7, MAP3K1, MAP3K10, MAP3K11, MAP3K12, MAP3K13, MAP3K14, MAP3K2, MAP3K3, MAP3K4, MAP3K5, MAP3K6, MAP3K7, MAP3K8, MAP3K9, MAPK10, MAPK11, MAPK12, MAPK13, MAPK14, MAPK8, MAPK9, MBD4, MDC1, MDM2, MDM4, MGMT, MLH1, MLH3, MNAT1, MPG, MRE11, MSH2, MSH3, MSH6, MUS81, MUTYH, MYC, MYT1, NBN, NEIL1, NEIL2, NEIL3, NFKBIA, NHEJ1, NTHL1, OGG1, PALB2, PARP1, PARP2, PARP3, PARP4, PCNA, PERP, PI4KA, PIDD1, PMAIP1, PMS2, PNKP, POLA1, POLB, POLD1, POLD2, POLD3, POLD4, POLE, POLE2, POLE3, POLE4, POLG, POLH, POLK, POLL, POLM, POLQ, POLR1A, POLR1B, POLR1C, POLR1D, POLR2A, POLR2B, POLR2C, POLR2D, POLR2E, POLR2F, POLR2G, POLR2H, POLR2I, POLR2J, POLR2K, POLR2L, POLR3D, POLR3F, POLR3K, POU2F1, PPM1D, PPP1R13B, PPP2CA, PPP2R1A, PPP2R2B, PRH2, PRKDC, PSMA1, PSMA2, PSMA3, PSMA4, PSMA5, PSMA6, PSMA7, PSMB1, PSMB10, PSMB2, PSMB3, PSMB4, PSMB5, PSMB6, PSMB7, PSMB8, PSMB9, PSMC1, PSMC2, PSMC3, PSMC4, PSMC5, PSMC6, PSMD1, PSMD2, PSMD3, PSMD4, PSMD5, PSMD6, PSMD7, PTEN, RAC1, RAC2, RAC3, RAD1, RAD17, RAD23A, RAD23B, RAD50, RAD51, RAD51B, RAD51C, RAD51D, RAD52, RAD54B, RAD54L, RAD9A, RASGRF1, RB1, RBBP8, RBX1, RFC1, RFC2, RFC3, RFC4, RFC5, RMI1, RMI2, RNF8, RPA1, RPA2, RPA3, RPA4, RPRM, RPS27A, SEM1, SERPINB5, SERPINE1, SESN1, SFN, SHISA5, SIAH1, SIRT1, SIVA1, SMARCA1, SMARCA2, SMARCA4, SMARCA5, SMARCAD1, SMARCB1, SMARCC1, SMARCC2, SMARCD1, SMARCD2, SMARCD3, SMARCE1, SMC1A, SMC2, SMC3, SMUG1, SP1, SSBP1, STAT1, STEAP3, TCEA1, TDG, TELO2, TENT4A, TERF2, THBS1, TIMELESS, TIPIN, TLK1, TNFRSF10B, TOP3A, TOP3B, TOPBP1, TP53, TP53AIP1, TP53BP1, TP63, TP73, TRAF2, TRAF3, TRAF4, TRAF6, TREX1, TREX2, TRIM28, TSC2, UBA52, UBB, UBC, UBD, UBE2T, UNG, USP1, WDR48, WEE1, WRN, XAB2, XPA, XPC, XRCC1, XRCC2, XRCC3, XRCC4, XRCC5, XRCC6, YWHAB, YWHAH, YWHAZ, ZMAT3, ZNF350

Column: mmc3.xlsx-Sheet_1-Gene
Caption: Supplementary_file 3.xlsxStatistical parameters for differential expression of SERPINA1, LAMB3, TACSTD2, CPQ, TFF3, ACVRL1, PLVAP genes
Genes (7): ACVRL1, CPQ, LAMB3, PLVAP, SERPINA1, TACSTD2, TFF3

Column: mmc8.xlsx-genes_wtest0003_rair_other_canc-AAK1
Caption: Supplementary_file 8.xlsxList of 871 differential genes between radioiodine resistance (RAIR) tumor samples and other thyroid cancers
Genes (600): AAMDC, AAMP, ABHD14B, ACADS, ACP7, ACSM5, ADA2, ADAMDEC1, ADAMTS5, ADGB, ADGRG6, ADH1B, ADI1, ADO, AKR1A1, AKR1C1, AKR1C2, AKR1E2, ALDH1A1, ALDH1A3, ALDH2, AMER1, ANAPC13, ANAPC16, ANKDD1A, AOC3, APMAP, AQP12A, AQP12B, AQP4, ARF3, ARHGAP24, ARL4D, ARPC4, ASAH1, ATP2C2, ATP5MG, ATP6V1H, ATXN1L, ATXN2, ATXN7L3B, AUTS2, AVPR2, AZU1, B4GALNT2, B4GALNT3, BANK1, BCL7A, BEND5, BET1L, BLACAT1, BLOC1S1, BMERB1, BMP8A, C10orf62, C12orf56, C16orf89, C1orf210, C22orf39, C6orf163, C6orf62, C6orf89, CACNA1G, CALM3, CALR, CAMK2A, CAPZB, CASP2, CBARP, CBR1, CBX6, CBX7, CCDC33, CCDC74A, CCDC8, CCL21, CCNA1, CCNI, CCNJL, CD24, CD36, CD81, CDC14B, CDC42, CDIPT, CDK2AP2, CDK5RAP1, CDKN1B, CEBPA, CEP83, CFAP144, CFHR4, CGB7, CHMP4B, CHMP7, CHRAC1, CHRM2, CHRNA4, CHST6, CHTF8, CIMIP1, CITED2, CKAP5, CKMT2, CLIC3, CLXN, CMYA5, COPS9, COPZ1, COX16, COX7A2L, CP, CPNE4, CPQ, CRABP1, CREB3L1, CRELD1, CRELD2, CRLF2, CTDSP1, CTDSP2, CTSL, CYB561D1, CYB5A, CYP20A1, CYP4B1, CZIB, DACT2, DAZAP2, DCAF11, DCTD, DCTN3, DCTPP1, DDAH2, DDX6, DGUOK, DHRS7, DHX32, DIPK1A, DIRAS2, DLG2, DNAJB2, DNAJC7, DORIP1, DPT, DSP, DTNA, DTNB, DYNLL2, DYNLT5, EDARADD, EFCAB14, EGR4, ELAPOR1, ELAVL1, ELMO1, ELOVL1, EMID1, ENAH, EPHA10, EPHX2, ERG28, ERH, ERLIN2, ERO1B, ERP29, FABP4, FAM167A, FAM174B, FAM178B, FAM241A, FAM24B, FAU, FBXO39, FBXO48, FCF1, FCGRT, FGF4, FGFR2, FGGY, FKBP2, FKBP8, FNDC1, FOLR1, FOXG1, FOXO4, GANAB, GAS2L2, GATAD2A, GATM, GDF6, GFRA1, GIMAP1, GIMAP6, GLIPR2, GLIS3, GLT8D2, GMPR2, GNA14, GNGT1, GNL2, GPM6A, GPR156, GPX3, GPX7, GREB1, GRXCR2, GSTM3, GTF2H2C, GTF2IRD1, GTSF1L, H1-0, H2BW2, H3-3B, H4C2, H4C8, HAND2, HBA1, HBA2, HBB, HEBP1, HGD, HK1, HNF4G, HNRNPA0, HNRNPUL2, HSP90B1, HSPA1A, HSPA1L, HSPH1, HYOU1, ID1, IER2, IGFBP4, IGFL4, IGSF10, IGSF3, IL11RA, IL32, IMPA2, INAFM2, INPP1, IRF2, ITM2A, KBTBD11, KCNAB1, KCNJ3, KCNK2, KCNQ1, KCTD21, KCTD4, KHDRBS2, KIF21A, KIF7, KLF3, KLHDC3, KLHDC8B, KLK15, KMT2C, KNCN, KREMEN1, KRTAP10-6, KRTAP5-1, LAMTOR1, LBH, LDLRAD2, LDLRAP1, LEMD1, LEPROT, LIMD1, LIMK2, LIPG, LITAF, LMO2, LPAR1, LRIG2, LRP1B, LRRC4C, LRRC75B, LRRC8D, LRRN1, LSM2, LURAP1, LYVE1, MACROH2A1, MAGOH, MAGT1, MAN1C1, MANEAL, MANF, MAP1B, MAPKAP1, MBD2, MBP, MCF2, MCU, MED18, MED19, MED8, MICOS10, MIOX, MMAA, MMD, MMP1, MMP26, MMRN1, MOB3B, MON1B, MORN5, MPL, MRO, MRPL49, MSH5, MSRB2, MT1E, MT1F, MT1G, MT1H, MTF1, MTMR3, MTSS2, MUC12, MYEF2, MYL6, MYRFL, MZT2B, N4BP1, NAP1L5, NAPSA, NAT16, NBPF15, NBPF9, NDP, NDRG2, NDRG3, NDUFB2, NEGR1, NFIA, NKAIN1, NLN, NOAZFP, NOL4, NPIPB12, NPY4R2, NRXN3, NSRP1, NT5DC3, NUPR2, NXPH1, OMP, OR1J4, OR2L13, OR3A1, OR4D10, OR51A2, OR51A4, OR51A7, OR51G1, OR56A1, OR56A3, OR56A4, OR56A5, OTOA, OTUB2, OXSR1, PABIR1, PAPLN, PAPSS2, PATZ1, PAX3, PAX7, PCDHA13, PCDHA8, PCDHGA10, PCDHGA11, PCDHGA12, PCDHGA8, PCDHGA9, PCDHGB4, PCDHGC4, PCDHGC5, PDE10A, PDE4D, PDIA3, PDIA5, PDZRN4, PEF1, PERM1, PFN2, PGF, PGM5, PHF1, PHF5A, PHKA1, PI4K2B, PID1, PIGV, PKNOX2, PLA2G3, PLA2G7, PLCB1, PLCH1, PLEK2, PLEKHA2, PLEKHO2, PLPP3, PLPPR1, PLSCR4, PNCK, PNMA6F, PNPLA1, PNPLA3, PNRC1, PNRC2, POLDIP3, PPP1R9A, PPP3R1, PRDX5, PRMT6, PRSS16, PRTG, PSD2, PSG2, PSG5, PTCHD1, R3HDML, RAB1B, RAB3IP, RAB5C, RAI14, RAMACL, RAP2A, RASSF9, RBM22, RBMS3, RBX1, RETREG2, RFC5, RHBDL3, RHOA, RILPL2, RNASET2, RNF150, RNF167, RNF175, RNF220, RNF38, RNF5, RPL34, RPL35A, RPL36A, RPS19BP1, RPS27A, RPS29, RWDD2B, RXFP2, RXRB, SAE1, SBF1, SCHIP1, SCN4B, SCPEP1, SDC2, SDF2L1, SDR42E1, SEBOX, SEC11C, SEC61B, SELENOK, SELENOM, SELENOP, SEMA3D, SEMA6D, SERF2, SETBP1, SFRP1, SHISA4, SIPA1L2, SLC16A2, SLC22A15, SLC22A3, SLC24A3, SLC25A1, SLC25A14, SLC25A17, SLC25A20, SLC2A11, SLC33A1, SLC39A7, SLC5A12, SLC5A5, SLC67A2, SLC6A20, SLC7A14, SLITRK5, SMCO4, SMDT1, SMURF1, SNRNP25, SNU13, SNX17, SPATS2, SPCS2, SPCS3, SPIRE1, SPRED3, SRCIN1, SRF, SRPK2, SRPRA, SS18L1, SSBP3, ST6GAL1, ST7L, ST8SIA1, STMN3, STMND1, STT3A, STX7, SUCLG1, SUCNR1, SULT4A1, SUMO4, SUPT4H1, SURF6, SYT10, SZRD1, TBC1D13, TBC1D24, TC2N, TCAF2, TCEAL4, TEX13B, TEX261, TEX55, TFF3, TFPI, TG, TGFBR3L, TIMM44, TLCD2, TLE4, TLK2, TMED9, TMEM101, TMEM109, TMEM125, TMEM141, TMEM150C, TMEM167B, TMEM18, TMEM219, TMEM52, TMEM9B, TMPPE, TMT1A, TNFRSF11A, TNNT1, TPD52, TPRG1L, TRAPPC3, TRAPPC6A, TRPC5OS, TRPV1, TSHR, TSPAN1, TSPAN5, TSPAN7, TTC9, TUBB8B, TUSC2, TXN2, TXNDC12, UBTF, UGT3A1, UGT8, UNC13C, USP31, UTP25, VAMP2, VKORC1, VMA22, VWA3B, WASF2, WDR83OS, WIF1, WNK1, WSCD2, XBP1, XCR1, ZBBX, ZBTB8B, ZFP36L2, ZIC1, ZMYND8, ZNF22, ZNF395, ZNF474, ZNF560, ZNF691
